Paper: PMC8770266
Source: Rummagene, which extracts columns of genes from supplementary tables. Genes are given as human symbols even where the study used another organism, and not in the table's order.

Column: fonc-11-814014.nxml--Gene_symbol
Caption: was used to filter the top 20 hub genes in the pink module ( **Table 2**)  The top 20 hub genes in pink moduleTHY1COL5A1COL1A2COL3A1COL1A1COL5A2MMP2COL6A3EMILIN1CTHRC1CERCAMSPARCPOSTNANGPTL2COL6A2AEBP1THBS2ISLRCD248BGN
Genes (20): EMILIN1, THY1, COL1A1, AEBP1, COL6A3, POSTN, ANGPTL2, CERCAM, BGN, ISLR, CTHRC1, THBS2, SPARC, COL6A2, COL5A1, COL3A1, COL1A2, CD248, COL5A2, MMP2
